Source: Rummagene, which extracts columns of genes from supplementary tables. Genes are given as human symbols even where the study used another organism, and not in the table's order.

Genes (329): A2M ABCC6 ACAA2 ACADVL ACO1 ACO2 ACTA1 ACTB ACTN1 ACTR2 ACYP2 AHNAK AHNAK2 AHSG AKR1B10 ALB ALDH2 ALDOA ANXA1 ANXA11 ANXA2 ANXA5 ANXA6 ANXA8 AP4B1 APC2 APOA1 APOB APOD ARHGDIA ARHGDIB ATL3 ATP1A3 ATP2A2 ATP5F1A ATP5F1B ATP5MF BPIFB1 C1QBP C3 CA1 CA3 CALM1 CALML3 CALML5 CALR CANX CAPG CAPN1 CAPN3 CAPZA2 CASQ1 CASQ2 CBR1 CCDC87 CCT2 CCT3 CCT4 CCT7 CCT8 CDH13 CDK13 CES1 CHKB CKM CLC CLTC CLU CMPK1 CNN3 COPA COPE COQ9 CORO1A COX5A COX5B COX6C CRABP2 CREB5 CRKL CS CSRP3 CSTB CYCS CYFIP2 DCTN1 DDX3X DDX46 DMD DNLZ DPYSL2 DRG1 DSP DST EEF1A1 EEF1A2 EEF1G EEF2 EHD1 EHD2 EIF3K ELMO2 EMILIN2 ENO1 ENO3 EPHX1 EPS8L2 ERC1 FASN FGA FGB FGG FHL1 FLNA FLNB FLNC FSIP2 FUBP1 GANAB GAPDH GC GGT7 GIGYF1 GOLGB1 GOT2 GPI GRHPR GSN GSTM5 GSTO1 GSTP1 H2BC17 HADHA HAGH HBA1 HBB HK3 HLA-C HNRNPA1 HNRNPA2B1 HNRNPA3 HNRNPH1 HNRNPM HNRNPU HP HPX HRAS HSP90AA1 HSP90AB1 HSP90B1 HSPA1A HSPA2 HSPA5 HSPA8 HSPB3 HSPD1 HSPE1 HSPH1 IFI16 IFIT1 IL16 IQGAP1 ITGA6 ITIH2 JCHAIN KCNQ5 KCTD12 KLC1 KPNB1 KRT14 KRT18 KRT7 KRT8 LASP1 LMAN1 LMNB1 LRPPRC LTF LUM MAGEB3 MAOA MCM3 MDH1 MDH2 METAP2 MGST3 MINDY4 MKI67 MSN MT-CO2 MUC7 MVP MX1 MYBPC1 MYH9 MYOM2 MYOT NCAPD2 NDUFA9 NDUFS1 NDUFS3 NFX1 NME2 NOP14 NPEPPS NQO2 NSUN4 NUCLEOLIN NUDT5 OGDH OSTF1 P4HB PABPC1 PADI1 PARD3B PCNA PDIA3 PDLIM5 PFDN2 PFN1 PGAM1 PGAM2 PGK1 PHB1 PI4K2B PIP PKM PLCB1 PLCG2 PLEC PLIN3 PNP PPIB PRDX1 PRDX3 PRDX5 PRKDC PRKG1 PRTN3 PSMB1 PSMD1 PSMD5 PTPA PYGB PYGL PYGM RAB1B RBP1 RCN1 RNF20 RNH1 RPL11 RPL15 RPL24 RPLP2 RPN1 RPN2 RPS12 RPS13 RPS26 RPS3 RPS6 RRBP1 RUVBL2 S100A11 S100A13 S100A4 SDC1 SEC31A SELENBP1 SEPTIN11 SEPTIN7 SERPINA1 SERPINA6 SERPINB3 SERPINB5 SERPINC1 SERPING1 SFN SFPQ SIGLEC16 SLC25A5 SNAP91 SND1 SNRPG SOD2 SPTAN1 SQOR SRL SRSF1 SRSF6 ST13 STAT1 STT3A STX16 SUCLG2 SYPL1 TAGLN TAGLN2 TBCB TF TGFBI THBS1 TKT TLN1 TNC TNNI2 TNNT1 TPI1 TPT1 TXN TXNL1 TYMP UBA1 UBC UCHL3 UGDH UGP2 UQCRQ VASP VCP VDAC3 VIM VPS13D VPS35 WDR1 WNK1 YBX1 YWHAQ
Column: 10735_2018_9802_MOESM1_ESM.xlsx-Table_S3_peptide_ID-Unnamed_11
Caption: Supplementary material 1 (XLSX 1509 KB)

Paper: PMC6323087
